Paper: PMC2582617
Source: Rummagene, which extracts columns of genes from supplementary tables. Genes are given as human symbols even where the study used another organism, and not in the table's order.

Column: gkn697_nar-01742-h-2008-File009.xls-sheet1-Gene_Symbol
Caption: [Supplementary Data]
Genes (707): A2M, ABCA8, ABCB1, ABCG2, ABTB1, ACHE, ACVR2A, ACVRL1, ADAM12, ADAM28, ADAMTS1, ADH1A, ADIRF, ADORA2A, ADRA1A, ADRB1, AGER, AGTR1, AIFM1, AIM2, AJUBA, AKAP12, AKT3, ALDH1A2, ALOX15B, ALOX5, ALPL, AMACR, ANGPT1, ANGPTL1, ANKRD1, ANPEP, AOC3, APBB1, APCDD1, APLF, AQP1, AR, ARHGEF3, ARRB1, ARRB2, ATAD2, ATP1A2, ATP2A2, AURKA, AURKB, AXIN2, AXL, BACH2, BCAS1, BCL6, BDNF, BIRC5, BLM, BMP6, BMX, BPIFA1, BRCA1, BRCA2, BRIP1, BTK, BUB1, BUB1B, C3, C8B, CA2, CA3, CA9, CACNA1H, CACNA2D2, CADM1, CALD1, CAMK2N1, CASP6, CAST, CAT, CAV1, CBLC, CBS, CCL15, CCN2, CCN4, CCN5, CCNA2, CCNB2, CCNE1, CCNH, CD36, CD44, CD47, CD59, CD68, CD81, CDC25A, CDC45, CDC6, CDC7, CDCA2, CDCA7, CDCA8, CDH1, CDH13, CDH17, CDH3, CDH5, CDH6, CDK14, CDKN1A, CDKN1C, CDKN2A, CDKN2B, CDKN3, CDT1, CEACAM1, CEACAM5, CEMIP, CENPA, CENPI, CEP55, CFB, CFD, CHEK1, CHEK2, CHN1, CHN2, CHST6, CLEC3B, CLGN, CLIC5, CLTC, CLU, CNKSR1, CNN1, CNR1, CNTFR, COBLL1, COL1A1, COL1A2, COL3A1, COL6A1, COL6A2, COL6A3, COLEC12, COXFA4L3, CPB2, CPT1B, CR2, CRABP2, CREBBP, CREM, CRMP1, CSF1, CSF2RB, CSF3R, CST7, CTDSPL, CTNNAL1, CTNND1, CTSV, CTTN, CUL7, CXCL12, CXCL3, CXCR2, CYP24A1, CYP3A4, DAB2, DAB2IP, DACH1, DAPK1, DCC, DCN, DDR1, DHTKD1, DIAPH2, DIRAS3, DKK3, DLC1, DLEC1, DLGAP5, DLL1, DMBT1, DNAI7, DNMBP, DNMT3B, DPYD, DPYSL2, DTL, DTNA, DUSP19, E2F1, ECT2, EDN1, EDNRA, EDNRB, EFNB1, EFNB2, EGF, EGR1, EGR2, EGR3, EIF2AK1, EIF4G1, ELAVL1, ELF3, ELMO1, ELP5, EML1, EMP1, EMP2, ENG, ENPEP, EPAS1, EPB41L3, EPB41L4B, EPHA3, EPHB2, EPHB6, ERBB2, ERBB3, ERG, ERN2, ETS2, ETV1, ETV4, EYA2, EZH2, F10, FA2H, FABP4, FANCA, FANCD2, FBLN1, FBLN5, FBP1, FBXL7, FBXO7, FCAR, FCGBP, FEN1, FER, FERMT2, FETUB, FEZ1, FGF2, FGFR1, FGFR4, FGR, FLI1, FLNA, FLT1, FLT4, FOLR1, FOS, FOSB, FOXF1, FOXF2, FOXM1, FOXP1, FPR1, FPR2, FSTL3, FYN, FZD3, FZD4, GAB1, GAD1, GADD45B, GART, GAS1, GAS6, GATA2, GATA6, GCG, GFRA1, GGH, GHR, GJB2, GMNN, GNA11, GNAI2, GNAI3, GPC3, GPER1, GPR37, GPX2, GPX3, GREM1, GRIA1, GSN, GSTM5, H2AX, HABP2, HAS1, HAVCR1, HBD, HBEGF, HCK, HDAC7, HEY1, HHEX, HHIP, HIF3A, HLF, HMMR, HNRNPDL, HOXA5, HOXA7, HPGD, HSD17B6, HYAL1, HYOU1, ID4, IGFBP4, IGFBP6, IGSF9, IKBKE, IKZF2, IL15RA, IL16, INCENP, INPP5A, INSIG1, IRS2, ISG20, ITGA1, ITGA5, ITGA9, ITGAL, ITGAM, ITGAX, ITLN1, ITSN1, JAG1, JAM3, JAZF1, JPT1, JUND, JUP, KAT2B, KAT6A, KCNJ8, KDR, KIF11, KIF14, KIF20A, KIF20B, KIF23, KIT, KL, KLF11, KLF2, KLF9, LAMA4, LAMB3, LAMC2, LATS2, LCAT, LCN2, LCP1, LDLR, LEPR, LIFR, LIN9, LMNB1, LMO2, LRP8, LRRN4, LTBP1, LTBP2, LTBP4, MAF, MAGED1, MAGED2, MANF, MAP3K12, MAP3K20, MAP3K8, MAP4K4, MAPK10, MAPK7, MARCO, MASP1, MBNL1, MBNL2, MCAM, MCM10, MCM2, MCM4, MCM7, MEF2A, MEIS1, MELK, MEOX2, MINK1, MITF, MKI67, MME, MMP1, MMP11, MMP12, MMP13, MMP15, MMP2, MMP25, MMP9, MN1, MSH2, MSR1, MST1R, MT2A, MTA3, MTBP, MUC4, MXI1, MYBL2, MYH10, MYH11, MYL9, MYLK, MYRF, N4BP1, N4BP2L1, NAP1L2, NAV3, NDN, NDRG2, NDST1, NECTIN3, NEK2, NEK3, NES, NFAT5, NFIL3, NFKBIZ, NIF3L1, NLRC4, NLRP1, NLRP3, NME1, NOS1, NOS3, NOTCH1, NOTCH2, NPY1R, NR2F1, NR2F6, NR3C1, NR4A1, NR4A2, NRG1, NTF3, NTRK2, NUAK1, NUF2, NUMB, NUP62, OLR1, ORC1, PAICS, PAK1, PAPPA, PARVB, PBK, PBX1, PCDH12, PCLAF, PDCD6IP, PDE1B, PDE2A, PDE4D, PDGFB, PDGFRB, PDK1, PDLIM2, PDLIM3, PDPN, PDZRN3, PFKP, PGC, PGR, PIAS1, PIK3R1, PIK3R2, PIK3R5, PKD1, PKD2, PKM, PKMYT1, PKP3, PLAGL1, PLCE1, PLEK2, PLK1, PLK3, PLOD2, PLP1, PLPP1, PLPP3, PLSCR4, PODN, PODXL, POLE2, POSTN, PPARG, PPAT, PPM1D, PPM1F, PPP1R15A, PPP1R16B, PPP3CB, PRAME, PRC1, PRDM1, PRDM5, PRELP, PREX1, PRKACA, PRKAR2B, PRKCE, PRKCH, PRKCZ, PRKD1, PRKG1, PRLR, PROM1, PROM2, PROS1, PRPF19, PRR5, PSIP1, PSMA2, PTGDS, PTGIS, PTGS1, PTGS2, PTH1R, PTPN1, PTPN4, PTPRE, PTPRF, PTPRG, PTPRM, PTPRO, PTPRS, PTPRZ1, RAC3, RACGAP1, RAD23B, RAD51, RAD54B, RAMP2, RANBP2, RAPGEF1, RARA, RASAL1, RASGRF1, RASGRP2, RASIP1, RB1, RBBP6, RBP4, RCAN1, RCAN2, RCC1, RECK, RERG, REV3L, RGS3, RHOBTB2, RILP, RNF144B, ROR1, RSRP1, RTN1, RUNX1T1, RXFP1, RXRG, SBSPON, SCIN, SDC2, SELE, SELP, SEMA3B, SEMA5A, SERPINA1, SFRP1, SGPL1, SH2B3, SHC3, SIGLEC7, SKI, SLC12A7, SLC17A3, SLC19A1, SLC27A2, SLC2A1, SLC2A14, SLC2A3, SLC35A2, SLC39A4, SLC7A11, SLC7A5, SLIT2, SLIT3, SMAD6, SMAD7, SMARCA2, SMARCD3, SMC4, SNCA, SNRNP25, SOCS2, SOCS3, SOD2, SOX17, SOX4, SPARC, SPC25, SPDEF, SPI1, SPN, SPP1, SPTBN1, SRPK1, SRPX, SRSF5, SSBP2, SSTR1, ST14, ST8SIA1, STARD13, STAT1, STAT5B, STEAP3, STXBP6, STYK1, SULF1, SYNPO2L, SYT7, TACC1, TAL1, TBC1D4, TBX2, TBX3, TBXAS1, TCF21, TEK, TERF2, TFAP2A, TGFA, TGFBR2, TGFBR3, TGM1, TGM2, THBD, THBS2, THRA, THRB, TIAM1, TIMP3, TJP1, TK1, TMEM132A, TNFRSF10D, TNFRSF1B, TNFRSF21, TNS1, TNS2, TOP2A, TPD52, TPM1, TRAF4, TRIP13, TRPC1, TRPC6, TRPM8, TSC22D3, TSLP, TSPYL2, TTK, TXNDC17, TYMS, UBE2C, UNC5C, USP2, VAV3, VEGFC, VEGFD, VIM, VIPR1, VTN, VWA5A, VWF, WDR12, WIF1, WNK1, XDH, XPA, XPO5, XRCC2, ZBTB16, ZEB2, ZFHX3, ZFP36L2, ZNF10, ZWINT

Column: gkn697_nar-01742-h-2008-File006.doc-0-Gene
Caption: [Supplementary Data]
Genes (11): CDH3, CDKN1A, CDKN2A, CDKN2B, CEACAM1, ERG, FOXP1, KLF2, MANF, RASIP1, VEGFC
